Source: Rummagene, which extracts columns of genes from supplementary tables. Genes are given as human symbols even where the study used another organism, and not in the table's order.

Genes (6): BMP4, GAPDH, NFATC1, RAD51, RUNX2, TRAP
Column: KBIE_13_2026729.nxml--Name
Caption: expression (fold change) was calculated using the 2−ΔΔCt method. Primers sequences were listed in **Table 1**  Primers sequences used in qPCRRAD51ALPRUNX2BMP4TRAPNFATC1Cathepsin KLtgb3GAPDH

Paper: PMC8974111
